Paper: PMC13651338
Source: Rummagene, which extracts columns of genes from supplementary tables. Genes are given as human symbols even where the study used another organism, and not in the table's order.

Column: v1.xml-Table_2-Name
Genes (8): ATP5F1A, CYP11A1, FSHR, GAPDH, GCLC, NDRG1, STAR, TMEM219
